Source: Rummagene, which extracts columns of genes from supplementary tables. Genes are given as human symbols even where the study used another organism, and not in the table's order.

Genes (49): ITPR1, MAN2A1, PDE8A, HSP90AB1, PRKCD, PIK3R1, SIGMAR1, LTB4R, CPB1, GM2A, GABRG1, ACADSB, ABL1, SCN2B, PPP3R1, FTH1, ACO2, HPRT1, PGD, SRPK2, ISYNA1, OGDH, KCNJ5, ADRA2A, PLEKHA1, PDE10A, ACSL4, NFKB2, ESR1, TACR2, ACSL3, PRKACA, SLC29A1, HOXA10, NCOA2, PRKDC, ITPR2, CHRNA2, BAX, GPBAR1, HGS, PRKAA1, TGFB1, DGKA, PECR, GSTP1, CACNB1, FKBP1A, TRDMT1
Column: medscimonit-27-e929219.nxml--Gene
Caption: overexpressed genes and 39 underexpressed genes. The top 50 common targets are shown in **Table 1**  The expression profile of the top 50 common targets between Cornus officinalis and osteoporosisPPP3R1TGFB1ACO2FKBP1AHGSNFKB2PRKACAESR1CPB1BAXISYNA1SLC29A1SRPK2PDE10AACADSBOGDHPGDKCNJ5ADRA2APDE8AGPBAR1DGKAPLEKHA1SIGMAR1HSP90AB1ITPR1PRKCDIGHG1GM2APIK3R1PECRACSL4GABRG1CHRNA2LTB4RABL1FTH1TACR2NCOA2MAN2A1PRKAA1SCN2BCACNB1TRDMT1ACSL3PRKDCHOXA10GSTP1HPRT1ITPR2

Paper: PMC8023278
